Gene lists read by software from the paper's tables and supplementary files (Rummagene). Names were converted to human gene symbols, whatever the organism studied; row order is not kept.

Genes (492): ABCC6, ACBD6, ACSM2A, ACSM5, ACTR3C, ADAMTS3, ADAMTS7, ADGB, AGAP6, AGBL1, AGBL4, AHNAK2, AKR1B10, AKR1C1, AKR7L, ALDH1L1, ALG1L2, ALMS1, ALOX15, ALPP, ANK2, ANKRD18A, ANKRD18B, ANKRD30A, ANKRD30B, ANKRD30BL, ANKRD36, ANKRD62, ANO2, AP1B1, APLF, APOBEC3A_B, APOBEC3F, APOL2, AQP12B, ARHGAP11B, ARHGAP27, ARL5A, ASNS, ASXL2, ATAD3A, AXDND1, BCAP31, BCR, BMP8A, BMS1, BPTF, BTNL8, C11orf58, C12orf71, C1QTNF9B, C5orf34, CA5A, CAP1, CCDC121, CCDC127, CCDC144A, CCDC146, CCDC39, CCDC74B, CCNYL1, CCT6A, CCZ1, CCZ1B, CD177, CD8B, CDH12, CDK11B, CEL, CELA2A, CELA3B, CEP128, CEP170, CES1, CES5A, CFH, CFHR1, CFHR3, CGB2, CHCHD6, CIDEC, CKMT1A, CLCN3, CLCNKB, CLEC17A, CLIC4, CNOT6L, CNST, CNTNAP3, COBL, COMMD1, COMMD10, COMMD4, COX10, CPE, CR1, CR1L, CRIPTO, CRYBB2, CSPG4, CST1, CT45A5, CTU1, CUBN, CYP11B1, CYP2A6, CYP2A7, CYP2D6, CYP2D7, CYP4A11, CYP4F2, DAB1, DCLRE1C, DEFB131A, DGCR6, DHFR2, DHRS4, DHRS4L2, DHX40, DHX9, DIS3L2, DIXDC1, DLG2, DNAJC8, DPP6, DPY19L1, DRC11, DRICH1, DTX2, DUOX2, EEF1A1, EIF3C, EIF4EBP2, EIF5AL1, ELK1, ENPEP, EOLA1, EVPLL, EYS, FAM111B, FAM131C, FAM153A, FANCC, FANCD2, FARS2, FBXW10B, FCGBP, FCGR2A, FCGR2B, FCGR3A, FCGR3B, FCRL6, FKBP9, FLG, FNBP1L, FOLH1, FOXO3, GABBR2, GALM, GAREM1, GGT5, GGTLC1, GH1, GKAP1, GLYATL2, GOLGA6A, GOLGA6B, GOLGA8A, GOLGA8B, GOLGA8S, GOSR1, GPAT2, GPC5, GRHL2, GSTA2, GSTM1, GSTM2, GSTT4, GTF2IRD2, GYPB, GYPC, GYPE, H2AC13, HBG1, HCAR2, HDGF, HEATR4, HERC2, HFE, HIGD1A, HLA-B, HLA-DRB5, HLA-G, HMGA1, HNRNPA1L2, HP, HPF1, HPS1, HRNR, HSPA1A, HTN3, HTR2C, HYCC2, IFI16, IFITM2, IFNA17, IFNA21, IFNA7, IFNL3, IGLL1, IGSF3, IL16, ITIH6, ITSN2, KANSL1, KCP, KIF27, KIR3DL1, KLHL12, KLRC2, KLRC3, KMT2C, KRT37, KRT6B, KRT81, KRTAP4-7, KRTAP4-8, L1TD1, LAIR1, LCE1E, LCE3E, LGALS9B, LGALS9C, LGR6, LILRA1, LILRA2, LILRA3, LILRB2, LILRB3, LINGO2, LMBRD1, LRFN5, LRP5, LRRC37A3, LRRC37B, LYG1, LYZL1, MAD1L1, MAGEA3, MANBA, MAP3K19, MAPKAP1, MCUB, METTL2B, MGAM, MICAL3, MICB, MLLT10, MMP25, MOB2, MRC1, MRGPRX3, MROH5, MRPL45, MT1M, MTUS2, MUC17, MUC5B, MYLK, MZT2B, NAIP, NANOG, NBPF1, NBPF3, NBPF8, NCEH1, NELL2, NIM1K, NOS2, NOX1, NOX4, NQO2, NR6A1, NSUN5, NSUN6, NUTM2F, OBP2B, OCM, OR10A5, OR13C5, OR1S2, OR2L13, OR2T3, OR4A15, OR4A47, OR4C12, OR51A4, OR8B2, OR8H2, ORM1, OTOA, OTUD4, P2RX6, PAGE2B, PAIP1, PAPPA2, PARP4, PARVB, PCDH15, PCDHB16, PCDHB3, PCDHB6, PCDHB7, PCDHB8, PDCD6, PDCD6IP, PDGFRL, PDPK1, PDPR, PDXDC1, PGPEP1L, PHF2, PIEZO2, PLD5, PLEKHM1, PM20D1, PMS2, POLN, POM121, POM121C, POTEE, POTEF, POTEI, PPEF2, PRAMEF1, PRB4, PRDM9, PRODH, PRR11, PSG1, PSG11, PSG2, PSG3, PSG4, PSG5, PSG6, PSG7, PSG8, PSG9, PSPH, PTP4A2, PTPRH, RAB6D, RAET1G, RAET1L, RALA, RANBP2, RERE, RFPL2, RGPD1, RGPD3, RGPD4, RGS7, RHCE, RLN2, RMND1, RNF13, RNF216, ROBO2, ROPN1B, RPL15, RRP7A, RSU1, S100A7A, SBDS, SCN8A, SERPINB4, SHC2, SIGLEC11, SIGLEC16, SIMC1, SIRPB1, SLC29A4, SLC6A14, SLC71A2, SLC9A9, SLC9B1, SMG1, SMPD4, SMURF2, SNX16, SORD, SOX30, SP140, SPANXN2, SPANXN3, SPATA31C1, SPATA31F1, SPTLC1, SRR, SRSF11, SSX1, SSX5, ST3GAL4, STAT5B, STEAP1B, STK38L, SUB1, SUCLG2, SULT1A2, SUPT20HL1, SV2C, SVIL, TAF15, TBC1D26, TBC1D2B, TBX20, TCAF1, TFB2M, TFDP1, THRAP3, TLR1, TPSB2, TPTE, TPTE2, TREH, TREML2, TRIM16, TRIM43, TRIM43B, TRIM49, TSBP1, TUBA3E, TUBB8, TYR, TYW1, UGT1A8, UGT2B10, UGT2B11, UGT2B17, UGT2B28, ULK4, UNC93B1, UPK3B, USP18, USP32, USP6, VCX, VCX3A, VIPR2, WASHC2A, WASHC2C, WDR70, XCL2, XKR8, ZDHHC11, ZNF100, ZNF138, ZNF208, ZNF248, ZNF28, ZNF285, ZNF286A, ZNF302, ZNF33B, ZNF419, ZNF440, ZNF492, ZNF519, ZNF525, ZNF578, ZNF587, ZNF587B, ZNF611, ZNF678, ZNF705B, ZNF705G, ZNF714, ZNF716, ZNF717, ZNF727, ZNF729, ZNF746, ZNF761, ZNF765, ZNF799, ZNF808, ZNF83, ZNF98, ZNG1B, ZNG1F, ZP3
Column: 12864_2015_1681_MOESM1_ESM.xlsx-Sheet1-Unnamed_8

Genes (151): ACOT1, ACSM2A, ACSM5, ADAMTS7, AHNAK2, AKR1C1, APOBEC3B, APOBEC3F, AQP12B, ATAD3A, BMP8A, C12orf71, C1QTNF9B, CCDC74B, CCZ1B, CDK11B, CELA3B, CFH, CFHR3, CIDEC, CKMT1A, CLCNKB, CSPG4, CST1, CT45A5, CYP21A2, CYP2A6, CYP2D6, CYP4A11, DTX2, DUOX2, EEF1A1, ELK1, EOLA1, FAM131C, FCGR2B, FCRL6, FLG, GH1, GLYATL2, GSTM1, H2AC13, HERC2, HLA-B, HLA-DRB5, HNRNPA1L2, HRNR, HSPA1A, IFNA17, IFNA21, IFNA7, IFNL3, IGLL1, KLRC3, KRT37, KRT6B, KRT81, KRTAP10-1, KRTAP10-2, KRTAP10-4, KRTAP4-7, KRTAP4-8, L1TD1, LCE1E, LCE3E, LILRA1, LILRA2, LILRA3, LILRB2, LILRB3, LRP5, MAGEA3, MGAM, MICB, MRGPRX3, MUC17, MUC5B, NBPF3, NOX4, NSUN5, NUTM2F, OR10A5, OR13C5, OR1S2, OR2T3, OR4A15, OR4A47, OR4C12, OR51A4, OR8B2, OR8H2, ORM1, OTUD4, PAGE2B, PCDHB16, PCDHB3, PCDHB6, PCDHB7, PCDHB8, PDE4DIP, PRAMEF1, PRODH, PSG1, PSG11, PSG3, PSG5, PSG8, PSG9, RAET1G, RAET1L, RFPL1, RFPL2, RHCE, RLN2, RMND1, ROPN1B, RPL15, RRP7A, S100A7A, SMPD4, SORD, SPATA31C1, SPATA31F1, SRSF11, STEAP1B, SUPT20HL1, SVIL, TLR1, TPSB2, TREML2, TRIM16, TRIM49, TUBA3E, TYW1, UGT1A4, UGT1A5, UGT1A8, UGT2B10, UGT2B17, UGT2B28, USP18, VCX, XCL2, ZNF100, ZNF285, ZNF492, ZNF587, ZNF611, ZNF799, ZNF808, ZP3
Column: 12864_2015_1681_MOESM1_ESM.xlsx-Sheet1-Unnamed_9

Genes (506): ABCB1, ACER2, ACOT2, ACSM2B, ACTG1, ACTR3B, ADAM21, ADAMTS7, ADGRL1, AEBP2, AHNAK2, AKR1B15, AKR1C2, AKR7A3, ALG1, ALG10B, ALG1L2, ALPG, AMZ1, ANAPC1, ANKRD18A, ANKRD18B, ANKRD30A, ANKRD30B, ANKRD36, ANKRD36B, ANO3, APOBEC3D, APOL1, AQP10, AQP12A, ARHGAP11A, ARHGAP23, ARL13A, ARSG, ASAH2, ASIC2, ASNS, ASRGL1, ATAD3B, ATAD3C, BANP, BCAS3, BCO2, BCR, BMP8B, BOP1, BPTF, BRWD1, BTNL3, C1QTNF9, C22orf42, C5orf34, CA5A, CASK, CATSPER2, CCDC14, CCZ1, CD33, CDC14B, CDC14C, CDH12, CDH2, CDRT15, CELA2B, CELA3A, CEP120, CES1, CFHR1, CFHR2, CFHR4, CGB1, CHRNB3, CHST9, CLCNKA, CLEC17A, CLEC2D, CNST, CNTNAP3B, CPAMD8, CR1, CROCC, CSHL1, CST4, CTAGE1, CUBN, CYP11B2, CYP21A2, CYP2A13, CYP2A7, CYP2B6, CYP2D7, CYP2F1, CYP3A7-CYP3A51P, CYP4A22, CYP4F3, CYP4Z1, DAB1, DCTN5, DDX11, DEFB108B, DGCR6L, DHRS4L2, DIS3L2, DNAJC8, DNMBP, DPP6, DPY19L1, DPY19L2, DRC11, DUOX1, EEA1, EEF2KMT, EI24, EIF1AX, EIF3C, ELMO2, EMB, EOLA2, ETDB, EVA1C, EVPL, EYS, FAM120A, FAM185A, FAM90A1, FANCD2, FAR2, FARS2, FBXO25, FBXW10, FBXW10B, FCGBP, FCGR2B, FCGR2C, FCGR3A, FCGR3B, FGF14, FLG, FOXD4, GABBR2, GAPDH, GAREM1, GBA1, GCC2, GGT1, GLG1, GLI3, GML, GNB4, GOLGA8A, GOLGA8B, GOLGA8S, GPHN, GPHRB, GPR32, GRAP, GRHL2, GRK3, GRM5, GRM8, GSTA1, GSTM5, GSTT2, GSTT4, GTF2IRD1, GTF2IRD2, GTF2IRD2B, GYPA, GYPB, GYPC, H2AC14, HAUS6, HBG2, HBS1L, HCAR3, HEATR4, HERC2, HLA-A, HLA-C, HLA-DRB1, HLA-DRB5, HNRNPA1L2, HPR, HRNR, HS6ST1, HSD17B1, HSPA1B, HTN1, HYCC2, IFI16, IFITM3, IFNA1, IFNA10, IFNA14, IFNL2, IFT122, IFT70A, IL16, INTS4, IPMK, ITGB2, JAM3, KCTD5, KIR2DS4, KIR3DL2, KLHL12, KLHL2, KLRC1, KLRC2, KRABD5, KRT14, KRT16, KRT38, KRT6A, KRT6C, KRT86, KRTAP4-11, KRTAP4-8, LAIR2, LANCL3, LASP1, LCE1D, LCE3D, LCN1, LEFTY2, LGALS9, LGALS9B, LGALS9C, LILRA1, LILRA2, LILRA6, LILRB1, LIMCH1, LRRC28, LRRC37A3, LYZL2, MAFG, MAGEA6, MAGIX, MAP1LC3B, MAP2K5, MAPK6, MAPKAP1, MCUB, MDM2, MEI1, METTL2A, MGAM, MICA, MR1, MRC1, MRGPRX4, MROH5, MRPS31, MST1, MTUS2, MUC17, MUC20, MUC4, MUC5B, MYLK, NAALADL2, NAT8, NBEA, NBPF15, NBPF3, NBPF6, NBPF8, NCOR1, NF1, NOX4, NPAT, NPEPPS, NPSR1, NSUN6, NUDT21, NUP50, NUTM2G, OBP2A, OCM2, ODAD2, OR10A2, OR13C2, OR1S1, OR2T12, OR2T27, OR2T33, OR2T34, OR51A2, OR5H14, OR5H6, OR8B3, OR8H3, ORM2, OTOGL, OTUD7A, PAGE2, PARG, PARN, PARP11, PARP4, PARVB, PCDH15, PCDHB11, PCDHB12, PCDHB16, PCDHB6, PCSK7, PDCD6, PDE3B, PDE4B, PGM2L1, PGM5, PGPEP1L, PHB1, PKHD1L1, PLCZ1, PLEKHA5, PLGRKT, PMS2, POLR2J3, POM121C, POTEC, POTEF, POTEI, PPEF2, PPFIBP1, PRAMEF2, PRB2, PRDM7, PROS1, PRR11, PSG1, PSG11, PSG2, PSG4, PSG5, PSG6, PSG7, PSG8, PSG9, PSPC1, PTPN11, PTPRH, PTPRM, RABGEF1, RAET1G, RALYL, RETSAT, RFPL2, RFPL3, RGPD4, RHD, RHPN2, RLN1, RMND5A, RNFT1, ROBO2, ROCK1, ROPN1, RSRC1, RTL4, RTN4R, RUNDC3B, S100A7, SAA1, SALL1, SAXO2, SDHA, SERHL2, SERPINB3, SETBP1, SHC2, SHISAL1, SIRPA, SLC25A53, SLC2A14, SLC35E2B, SLC9B1, SMURF2, SNX16, SOCS6, SORD, SP140L, SPACA7, SPANXN1, SPANXN2, SPATA31C2, SPATA31D1, SPDYE3, SPIN1, SPTLC1, SQSTM1, SRR, SSX1, SSX3, SSX5, SSX7, ST3GAL4, STAG3, STARD8, STARD9, STAT5A, STEAP1, STPG2, STRC, SULT1A1, SUPT20HL2, SUZ12, SV2C, SVIL, TARP, TASP1, TBC1D28, TCERG1L, TCF12, TERB2, TEX101, THOC3, TIMM8A, TJP1, TLK2, TLR6, TM9SF3, TMEM191C, TNRC18, TPK1, TPPP, TPSAB1, TPTE, TPTE2, TRIM48, TRIM49C, TRIM51, TRIM77, TRPC5, TSBP1, TTC28, TUBA1B, TVP23B, TYW1B, UBXN2B, UGT2A3, UGT2B10, UGT2B11, UGT2B15, UGT2B28, ULBP1, ULBP2, UNC13C, UNC93B1, USP32, USP8, VCX, VCX2, VCX3B, VKORC1L1, WASHC2C, WDR59, WIZ, XCL1, ZBTB44, ZCCHC10, ZCCHC14, ZDHHC11, ZNF112, ZNF135, ZNF181, ZNF207, ZNF285, ZNF302, ZNF33A, ZNF37A, ZNF417, ZNF431, ZNF443, ZNF468, ZNF492, ZNF587, ZNF596, ZNF600, ZNF611, ZNF655, ZNF69, ZNF705A, ZNF705B, ZNF705G, ZNF717, ZNF721, ZNF727, ZNF728, ZNF735, ZNF736, ZNF738, ZNF761, ZNF773, ZNF808, ZNF813, ZNF814, ZNF845, ZNF850, ZNF99, ZNG1A, ZNG1F, ZNRF2
Column: 12864_2015_1681_MOESM1_ESM.xlsx-Sheet1-Unnamed_20

Genes (165): ACOT2, ACSM2B, ACTG1, ADAM21, ADAMTS7, AHNAK2, AKR1C2, APOBEC3D, AQP12A, ATAD3B, BMP8B, C1QTNF9, CCDC74A, CCNJ, CCZ1, CD33, CDK11A, CELA3A, CES1, CFHR1, CFHR4, CKMT1B, CLCNKA, CPAMD8, CROCC, CSHL1, CST4, CTAGE1, CYP21A2, CYP2A7, CYP2B6, CYP2F1, CYP4A22, CYP4Z1, DUOX1, EEF2KMT, EOLA2, FAM90A1, FBXW10B, FCGR2B, FLG, GAPDH, GBA1, GPR32, GSTM5, HBS1L, HLA-A, HLA-C, HLA-DRB1, HNRNPA1L2, HRNR, HS6ST1, HSPA1B, IFNA10, IFNA14, IFNL2, IFT122, IFT70A, KLRC2, KRT14, KRT16, KRT38, KRT6A, KRT86, KRTAP10-5, KRTAP10-7, KRTAP10-9, KRTAP4-11, KRTAP4-8, LAIR2, LCE1D, LCE3D, LCN1, LDHAL6B, LILRA1, LILRA2, LILRA6, LILRB1, LRRC37A3, MAGEA6, MAPK6, MICA, MRGPRX4, MUC17, MUC20, MUC5B, NAT8, NBPF3, NUTM2G, OR10A2, OR13C2, OR1S1, OR2T12, OR2T27, OR2T33, OR2T34, OR51A2, OR5H14, OR5H6, OR8B3, OR8H3, ORM2, OXCT2, PAGE2, PARP4, PCDHB11, PCDHB12, PCDHB16, PCDHB6, PCSK7, POMZP3, PPIE, PRAMEF2, PSG1, PSG11, PSG2, PSG4, PSG5, PSG6, PSG7, PSG8, PSG9, PSPC1, RFPL2, RFPL3, RHD, RLN1, RNFT1, ROPN1, S100A7, SAA1, SALL1, SDHA, SOCS6, SPATA31C2, SPATA31D1, STEAP1, STRC, SUPT20HL2, TARP, TERB2, TLR6, TPSAB1, TPTE2, TRIM49C, TUBA1B, TUBA3D, TYW1B, UGT1A10, UGT1A3, UGT1A4, UGT2A3, UGT2B10, UGT2B11, UGT2B15, UGT2B28, ULBP2, VCX2, WDR59, XCL1, ZNF302, ZNF417, ZNF443, ZNF600, ZNF705A
Column: 12864_2015_1681_MOESM1_ESM.xlsx-Sheet1-Unnamed_21

Genes (210): ACSM2A, ACSM5, ACTR3C, ADAMTS3, ADGB, AGBL1, AGBL4, AHNAK2, AKR1B10, AKR1C1, AKR7L, ALDH1L1, ALG1L2, ALMS1, ANKRD18A, ANKRD18B, ANKRD30B, ANKRD30BL, ANKRD36, AP1B1, APLF, APOBEC3F, ARHGAP11B, ARHGAP27, ARL5A, ASNS, ATAD3A, AXDND1, BMP8A, BPTF, C12orf71, C1QTNF9B, CCDC144A, CCDC146, CCDC74B, CCZ1B, CD177, CD8B, CDH12, CDK11B, CELA2A, CEP170, CIDEC, CLCNKB, CNTNAP3, COBL, COMMD10, CPE, CR1L, CSPG4, CT45A5, CYP2A6, CYP2D6, CYP2D7, CYP4A11, CYP4F2, DCLRE1C, DGCR6, DHRS4, DHRS4L2, DPP6, DPY19L1, DRICH1, EIF5AL1, EOLA1, FAM111B, FCGBP, FCGR2A, FCGR2B, FCGR3A, FCGR3B, FKBP9, FLG, FOLH1, FOXO3, GKAP1, GOLGA8B, GOSR1, GPC5, GYPB, GYPC, GYPE, HBG1, HERC2, HLA-B, HLA-DRB5, HNRNPA1L2, HPF1, HYCC2, IFNA17, IGLL1, IL16, KIF27, KLRC2, KRT37, KRT6B, KRTAP4-7, LAIR1, LGR6, LILRA2, LILRB2, LILRB3, MAD1L1, MGAM, MICAL3, MICB, MLLT10, MYLK, MZT2B, NBPF1, NBPF3, NBPF8, NOX1, NOX4, NSUN5, NUTM2F, OBP2B, OR2L13, OR2T3, OR4C12, OTOA, OTUD4, PCDHB3, PCDHB7, PDCD6, PDCD6IP, PDPK1, PDPR, PDXDC1, PLD5, PMS2, POM121, POM121C, POTEE, POTEI, PRB4, PRODH, PSG1, PSG11, PSG2, PSG3, PSG6, PSG7, PSG8, PSG9, PSPH, RAB6D, RAET1L, RGPD1, RGS7, RHCE, RNF216, RPL15, S100A7A, SBDS, SCN8A, SEPTIN7, SHC2, SIGLEC11, SIMC1, SIRPB1, SLC71A2, SLC9B1, SMPD4, SNX16, SP140, SPANXN2, SPANXN3, SRSF11, SSX1, SSX5, ST3GAL4, STEAP1B, SUB1, SV2C, SVIL, TBC1D26, TBC1D2B, TPTE2, TRIM16, TRIM49, TUBA3E, TUBB8, TYR, TYW1, UGT2B10, UGT2B28, ULK4, UPK3B, USP18, WASHC2A, WDR70, XCL2, XKR8, ZDHHC11, ZNF138, ZNF208, ZNF28, ZNF419, ZNF519, ZNF525, ZNF578, ZNF611, ZNF705G, ZNF716, ZNF727, ZNF729, ZNF799, ZNF808, ZNF98
Column: 12864_2015_1681_MOESM9_ESM.xlsx-Sheet1-Unnamed_3

Genes (41): ACSM2B, AHNAK2, APOBEC3D, BMP8B, CD33, CPAMD8, CTAGE1, CYP21A2, CYP4A22, EEF2KMT, EOLA2, FCGR2B, FLG, GBA1, HLA-DRB1, HNRNPA1L2, IFNA14, KRT38, KRTAP4-8, LILRA1, LILRB1, MAPK6, NUTM2G, OR2T12, OR2T27, OR2T34, PARP4, PCDHB12, PCDHB16, PCDHB6, PSG11, PSG5, PSG6, PSG8, RHD, SPATA31D1, STRC, TRIM49C, UGT2B10, ULBP2, ZNF443
Column: 12864_2015_1681_MOESM9_ESM.xlsx-Sheet1-Unnamed_7

Paper: PMC4467073
